Paper: PMC11603215
Gene lists read by software from the paper's tables and supplementary files (Rummagene). Names were converted to human gene symbols, whatever the organism studied; row order is not kept.

Column: 41598_2024_76987_MOESM2_ESM.xlsx-DEPs_Figure1B-Unnamed_1
Genes (236): CXCL10 CCL7 CD163 IKBKG IGFBP7 GZMA SIRPB1 PIGR GPR37 IL18BP CSTB CHRDL1 REG3A DRAXIN GDF15 MAD1L1 SMOC1 SFTPD WNT9A NOS1 HSPB6 CLEC4D SLC27A4 GZMH GRPEL1 CXCL9 MZB1 PLXNA4 ACTA2 BAX MLN HGF CA6 SCARF1 CCL3 TRIAP1 CXCL13 CST3 HLA-E PLAT VSIG4 TYMP VMO1 SCGB3A2 CCN3 CLEC6A SIGLEC1 CCL22 MSLN CD27 DPY30 CGA FXN WARS1 SF3B4 FKBP5 LAYN PROK1 PSG1 LAIR2 ANXA10 SPINK1 IGFBP4 CCL20 IFNL1 IL1B NEFL PGF CIAPIN1 TNFRSF9 TIMP1 PI3 TNFRSF14 EFNA4 HAVCR1 PRSS8 PDCD1 TFF2 TGFA TNFSF13B TNFSF14 THBS4 IL32 TFF3 STX4 REG1B OSM CD74 CD14 IPCEF1 FCRL6 IGFBP2 CD79B IL6 LEFTY2 FSTL3 ADGRG1 TNFRSF10A CCL4 CD5 LGALS4 SLC16A1 PILRA MMP1 F2R SELE MMP12 PVALB SCGB1A1 EDA2R HAVCR2 MSR1 NPM1 SLAMF8 TCN2 CCL17 TNFRSF4 CXCL11 SNCG PRDX3 LTBP2 STC1 CD40 CD300E TNF IL1RN AGRN CCL26 MDK GAL ATOX1 AIFM1 ACVRL1 FABP1 CXCL8 GHRL DSG4 TNFRSF12A PAEP KLRD1 TNFRSF10B DPT BST2 TNFRSF1B ANXA11 OGN CXCL3 LILRB4 LAIR1 FABP5 SCARB2 LTA4H TNFRSF11B CCL2 CRTAM AGR2 ADA2 LAMP3 KRT18 NOS3 REG4 LAMA4 LDLR NMNAT1 TREM2 VWF CTSV CD274 TNFRSF6B SIT1 SCARF2 WFDC2 CEACAM5 NDUFS6 CXCL17 CCL8 KIR2DL3 EPHA2 FCAR SSC4D COL6A3 CCL15 ANGPTL2 CCL18 TNFRSF8 CTSB SIGLEC5 SPP1 PLA2G2A TIMP3 CEACAM21 NPDC1 CCL25 CCN1 FABP4 BPIFB1 SUMF2 CCL21 REG1A BTN3A2 TFF1 FOLR1 CEBPB VEGFA CXCL14 SFTPA2 SPINK4 SFRP1 DLK1 ENAH CD70 CTSH CHI3L1 CD300LF TXNDC5 CA9 IFNG HMOX2 PLAUR NPPB RSPO1 CD83 CCL27 CDCP1 FAS PFKFB2 KRT19 IL12B KLK4 SPON1 CD93 LGALS9 ICAM1 EFEMP1 CCL19 RNASE3

Column: 41598_2024_76987_MOESM3_ESM.xlsx-DEPs_Supple_Figure2B-Unnamed_1
Genes (27): OSM OLR1 KRT19 CCL4 SLC16A1 THBS4 CDCP1 NOS3 CCL17 DSG4 CXCL10 IL1B CCL13 SELE HGF RNASE3 TNFSF14 SPON1 SFTPA2 EDA2R PCOLCE TNFRSF4 LDLR GDF15 CA4 CCL21 CCL3

Column: 41598_2024_76987_MOESM4_ESM.xlsx-ROC_results_Figure2_164proteins-Unnamed_1
Genes (162): PGF FCAR CLEC6A TNFRSF12A SFRP1 SCARF1 CTSB CCL3 HGF CD40 IL18BP SPON1 KRT19 PILRA TRIAP1 CD74 CRTAM STC1 SPINK4 AGRN LAMA4 SIT1 RSPO1 LTBP2 SCARF2 NPDC1 CD14 NPPB NOS1 TNFRSF10B WNT9A TIMP1 MDK LTA4H CST5 CGA GRPEL1 WFDC2 EFEMP1 IGFBP7 FABP5 MLN SNCG CCL20 MSLN VEGFA FABP4 SPP1 FSTL3 SFTPA2 SMOC1 EDA2R TNFRSF11B IL32 IL6 LGALS4 CXCL17 HSPB6 MAD1L1 CSTB OGN TFF3 SCARB2 TYMP CDCP1 HLA-E WARS1 SLAMF8 VMO1 ACVRL1 TNFRSF9 CX3CL1 CCN3 TNFSF13B CXCL14 TCN2 CCN1 CD274 IGFBP4 MSR1 HMOX2 NRP2 TFF1 VSIG4 KLK4 CD163 PLAUR CCL22 VCAM1 CXCL9 IGFBP2 CA9 LGALS9 CCL25 KLRD1 COL6A3 CD27 CCL2 LAYN CCL7 TXNDC5 CCL23 CCL4 CHI3L1 KRT18 NRP1 CXCL13 IL1RN REG4 CHRDL1 TNFRSF8 LAMP3 TNFRSF1B FOLR1 HAVCR2 MMP12 CD300E NOS3 CCL15 FAS FABP1 DPT CD70 CCL18 RARRES2 TNFRSF6B CXCL10 SPINK1 REG1A ANGPTL2 TNF LAIR1 REG1B ICAM1 TREM2 ADGRG1 GPR37 SUMF2 COL18A1 ACTA2 TNFRSF10A CST3 TNFRSF4 SELE EFNA4 TFF2 PIGR NEFL OSMR DPY30 CD5 TNFRSF14 SIRPB1 CXCL11 SIGLEC1 BST2 GDF15 PLA2G2A LILRB4 BTN3A2 ADA2 REG3A

Column: 41598_2024_76987_MOESM6_ESM.xlsx-IL6_Ab_vs_Serum_Cytokine_stim-Unnamed_1
Genes (817): FYB1 LY6K SETBP1 CLCA2 PDGFD BDKRB1 PPARG AXL ATIC ADAMTS6 SLC7A13 SLC16A1 PDCD1LG2 PCNX2 CREB3L2 PGK1 APOBEC1 TRHDE FMO1 CCNG1 CRABP1 LIMA1 ST8SIA1 ADD3 PRL MARCKS BMP2K TAF9B STON2 FAXDC2 ASPA PLPPR4 PLEKHA5 PDGFRB ARHGAP42 PPFIBP1 CPD RAB31 TCF7L1 CYYR1 RFLNB GPC4 LRRC2 SH3BP2 ATP6V1B2 AQP1 FEZ1 GULP1 GPER1 NF2 SLC1A3 COL5A2 C8orf34 WASF3 NPAS2 CDC14B NAV3 MIMS1 SEMA3A GPD2 GPX3 NALCN CNKSR2 OSR1 ALDOC PDK3 TMEM38B BMERB1 CA12 COL11A1 SPAG4 PIEZO2 STARD5 BNIP3 IL24 MPI LYN HOGA1 SVIL LTBP2 HERPUD1 CERS6 CFAP69 AK5 C1orf21 DNAJB9 EMX2 MEDAG FSTL5 FLNB NR4A1 DSP MCRIP2 AKR1C2 STYK1 MYO10 SEC61G QSOX1 ENO1 TRIM16 BAG2 TMT1A ACVR1C SLC2A3 SLC38A5 HSPA2 TMEM171 TTC39B CIB3 TXNIP SPTLC3 MLLT3 RGS5 AFG2A MSANTD3-TMEFF1 NID2 STEAP2 RNF113A TRPC4 PLSCR4 ROR1 NEDD4L RAB27B C1QTNF6 CMIP GRK5 TFPI HILPDA STX11 S100A4 EHD1 AMOTL1 JUNB CARNMT1 MMP3 SKP2 DUSP8 SLC2A1 PPL NCKAP5 SCUBE3 AIP ETS1 SERPINB5 SLIT3 NFIB KAZN ARRDC4 LIFR DENND2B SMYD3 STXBP6 TTC39C NYNRIN ABHD17C DOCK10 SLC9A9 CD14 RNF122 ITGA2 CBX6 ALKBH8 IFIT3 KIT RRAD SSPN CPXM2 CDO1 TIMP3 GRID2 TBC1D2B PSG4 EDN1 NAAA CYP27A1 ACVR2A CCL7 TCN2 ANGPTL2 KDM4C FOXP2 CLDN1 RGS2 PFKFB3 FAM162A ADAMTS1 TSPAN14 LOXL1 IL13RA1 PDK2 C12orf56 TP63 PLOD1 MXRA5 KIAA1217 ITPR2 WWC2 RAB11FIP2 ADGRL2 FRK VCAM1 DDIT4 RHOBTB3 NPR3 PGF TENM3 CSGALNACT1 HIVEP2 SERTAD4 IL7R AVPR1A SUSD6 SMIM3 TLR3 GMFG CCDC68 SACK1D RCAN1 PRUNE2 LUZP2 LSAMP NOCT LIN7A LRRC17 TMTC1 RIGI RAP2B POSTN FREY1 CSMD1 CHST11 NKIRAS2 LAMA4 HTR2A INPP5D SYNGR1 DALRD3 PDK1 DOC2A MLH3 RANBP3L RASSF9 RASGRF2 TES CTNNAL1 TAAR1 SLC1A2 TNFRSF10B OSMR ITGB8 SYT1 FAR2 RHNO1 IPMK ZDBF2 DLL1 ROR2 HMGA1 OGFRL1 TGFBR1 PLA2G4A SH3RF1 CFB TLE4 CA5B ITGA4 FMNL2 PSG11 TMEM26 ZNF275 CST3 TPI1 ADAMTS7 TNFSF18 SPTBN1 CHRDL1 UNC5B XAB2 DOCK11 SULF2 ABLIM1 ANKRD29 SEMA3D PRRT1 EBF1 PLA2R1 CAVIN3 MAP2K1 STMN2 ZNF483 TDO2 TNFAIP6 PDGFRL ACSL4 CD36 BNC1 ADAMTSL1 TLE3 TMEM97 USP53 ABCA6 FOSL2 FGF5 MECOM BHLHE40 OR2F2 FHL1 TGFBI NIPAL3 OSBPL3 DDB2 ITPRIP PPFIA4 PFKL JCHAIN CXCL3 NDRG1 BDKRB2 IFIT2 TMEM45A ZNF12 DTNA ANXA3 CDH6 ADAMTS13 EHBP1 DYRK3 SERPINB2 CABCOCO1 IDH2 NAALADL2 ADAM33 ITGBL1 QPRT TMEM71 GOLGA8B LAMA3 MYBL1 MMP14 CASP1 ZDHHC3 HS6ST1 FAM171B NAMPT PTGIS EDNRA FRMD4B ATF3 PTRHD1 EGFR LOX CNKSR3 SASH1 MMP8 ZNF358 CTCFL LILRA5 PXDN LMNA NPTN DIO2 XKRX COL5A1 CRISPLD2 PLEC SLCO2A1 CAV1 CLDN12 C1QTNF1 OR1A1 PPARGC1A FLRT3 BCHE VSTM4 HADH GAS2L3 GALNT5 SERPINB4 PLAU DKK2 AKR1C3 CXCL8 SUN1 AQP11 DUSP14 BMPER MYO1D COBLL1 CEACAM1 PALLD MRGPRF WWC3 TSPAN13 KCNIP3 HS3ST3B1 GAS6 ACTC1 TSHB CNTN4 CYTH2 JUN OR1J4 ACYP1 ADAMTS12 RXFP1 NDP SLCO6A1 MICAL2 MYPN VIT APOBEC3D NTN1 LRMDA NCAM1 ABCC3 SLC2A14 SNX10 KLF4 GPN1 SLC6A15 ATP2B1 CEP126 HSPA13 CNTN6 HECW2 PREX1 SLC26A2 TGFBR2 CAMK2D GYS1 PDPN AHNAK2 SLC38A6 HK2 PPP1CC C1orf210 NT5DC1 CEMIP2 NIPAL2 ETS2 TTYH3 FYN P4HA1 ITGA11 CHI3L2 PSG8 RGCC LRIG3 WNT5A TGM2 PRELP SERPINB3 NRCAM COL14A1 MCTP2 CHST15 DNMBP ABI3BP DENND2A ABCA9 GUCY1A1 LRRC15 AGA SLC7A14 BTD CEMIP IGFBP5 PLCB1 PRRX1 LYNX1 ISM1 RUNX1 PTX3 SLC2A10 CABLES1 RSPO3 TKT SAT1 SLC29A1 KLF10 PRDM1 CYP26B1 ANK2 CFAP206 GSAP NT5E JAK2 RGS3 PXK DEPP1 CAMK2N1 BOC ERMAP CHI3L1 GAL3ST4 TMEM204 STEAP1B CD83 NTN4 MMP13 TMPO MBNL3 CASK AMPD3 AKR1C1 PLOD2 OSR2 ARHGAP29 TMEM237 RUBCNL TMEM132B HIPK1 DEAF1 OLFML1 WWC1 STC1 PITPNC1 APOBEC3C GPSM2 PTK7 FAM216A TSEN2 ULBP1 ENAH CD274 GNG11 LURAP1L THRB P4HA2 FZD7 GPI SERPINB7 PLK2 RAB7B OSGIN2 SUFU KCNS2 EPB41L4A CRYAB GCG IL1R1 CLGN MAMDC2 ETHE1 EPB41L2 NLRP1 FAM180A EREG PRSS12 EGR1 DIRAS3 DKK1 S100A10 ADA2 NR2F2 KANK1 COL10A1 HIBADH APPL2 COXFA4L2 GSTM2 TRIB1 CXCL1 STEAP1 MCM3 PPARD PPP4R4 CTAGE6 ANKRD7 SAMD5 ATP2A2 MAP3K5 EMP3 MIF KCNQ5 C3 IGFBP6 TGFBR3 KLF12 GALNT16 ATP8B1 SORCS1 TFPI2 BAALC MAGI1 MS4A18 AK4 BUD13 RARRES2 GUCY1B1 TRIM22 AFF2 SLF1 PGM1 HACD4 AIG1 TMTC2 RCAN2 EFNA5 CAVIN1 PALMD ZNF573 OLFML2B DRAM1 ACKR3 ADH1A ERO1A CIART RHOJ FUT8 VEGFA TSHZ2 IL6 NCAM2 NOVA1 PIP4K2A INHBA ENC1 ADH1B RGS17 COL8A1 STK38 LRRC28 BGN KIAA1549L RECK GOPC PLXDC2 CLDN11 GPX4 SGK1 FOXN4 STEAP3 HAPLN1 HMBS C12orf75 GDPD5 ASPN SARDH PTGS2 BAIAP2 P2RX7 RUNX2 CDON TLR6 OMD DOCK5 PODN KCNMA1 DUSP6 EEFSEC RIPOR2 REV3L SMAD3 CCN5 AHNAK RAB3C EHD3 IFT57 ROS1 LMO3 ADPGK ZMAT3 NR1D2 KLF7 FBXO32 NFIA SSH1 FNDC1 SOCS2 ZFHX4 CDKN2A ALPL MAMLD1 LBP F2RL2 KCNJ2 SERPINE2 CFHR2 SCD5 COLEC12 ADAMTS4 KIF26B SIRAL2 NBN ZNF219 TUBB2A FAT1 EEIG1 UST FHL3 CPEB1 DCLK1 HGF CAPN2 CARMIL1 CEP15 SAA1 BLOC1S1 RNF150 BCL11A IGF2 OR2T2 CHSY1 INSIG2 FBXL2 SAMD12 RAB23 NOTCH2 IRS2 ARHGAP20 GPCPD1 EFEMP1 NIBAN1 NNMT RORA ATP1B1 SFXN1 CCDC102B CCN4 GLUL CTSL GSDME MGLL CDK6 SLC22A4 PGAM1 CDKL1 TFDP2 SIX4 MBOAT1 MEIS1 BMP4 GBP2 PRIM2 TMEM35A PHACTR1 FOXP1 PSG6 TMEM131L PLAUR SMYD5 ATP8B4 PAQR5 SCCPDH LEF1 PSG9 ABHD5 CXCL5 B3GALT2 ARSI MANSC1 VAMP1 RPP30 ARL6IP5 EMP2 TRIM5 ADAMTS5 WNT2B TCAF2 PTPN14 DHCR24 PLGRKT RAB38 TOX ANTXR1 SLC2A13 SYNC SCIN DAPK1 SCML1 PITX2 CYP39A1 ZNF436 MACIR TEX46 HMSD FNIP2 FUBP3 SMARCD2 ATP5F1D CDH18 PFKP DHRS7 DCBLD2 NET1 MID1 B4GALT1 ROBO2 EFNB2 LRRC8B IL23A GJA1 PMEPA1 COL24A1 SAMD4A GLIPR1 MCUB ZFP36 TSPAN9 BTBD2 CARD16 S100A6 PSG1 FADS3 AKAP12 DACT1 VLDLR FAM20C KCNK15 CENPP TRPC6 GLT8D2 IFIT1 SGK3 IBSP APOD

Column: 41598_2024_76987_MOESM7_ESM.xlsx-IL17_Ab_vs_Serum_Cytokine_stim-Unnamed_1
Genes (858): TBC1D2 GTF2F2 IL6 NT5E ABCC3 SLC20A1 FNDC3B ELOVL2 MGAT4D ADAMTS1 DRC4 ANK2 ABHD4 DDX60 TTYH3 CST3 RDH5 COPS8 ITGA2 GBP2 RFLNB TNC BRINP1 RORB DNMBP PLOD2 INTS10 TPM1 CTSL UBE2E3 HCFC1R1 FHIP1A AGTRAP PGK1 HSPA13 SLC25A21 FLRT2 PREX2 CHMP4C INHBA MDFIC FMOD LGALS9 ARRDC4 TXNIP RGL1 AKAP19 SP110 TENT5A THSD7A SCCPDH FGF11 ADAMTS5 C14orf132 FBXL7 CCN2 CPA4 BTBD2 TCN2 CFH SSPN NFIA PML MX1 MYO1D IFIT3 PLN PRELID3A BCL7A PDE4B TMOD1 ATP1B1 SEMA3D BCAT1 PARP12 ARHGAP28 SH2D4A STEAP3 TNFAIP8 IL24 SORBS2 DRAM1 MMP8 VAMP1 PDE1A MDH1B CERS6 CAMK2N1 NTN1 NCOA7 RAP2B NR2F2 PRL SPTLC2 GOPC BBS9 KRTAP2-4 AGBL2 LOXL1 STAT4 ZFP36L2 RIPOR3 IGSF10 ANKRD36 KCNT2 ABHD14A-ACY1 GP2 RRAD CLCA2 GPX3 KCNK2 GCG STK38 MBP OR2T2 RARRES2 CPM ABCA5 BTN3A2 FOXP2 CHST15 MAP3K8 NCEH1 NALF1 CD320 VDR MGLL ALDOC APPL2 FOXF2 NMI SLC39A10 ELAPOR2 PDK1 TOP2A PSIP1 TDO2 TMEM35A EPB41L4A RRM1 ID3 NOXRED1 SH3PXD2A CFAP69 CNTNAP5 SERPINB4 SH3BP2 TRIB2 NBPF1 ADAM22 SLC6A15 PYCARD ST3GAL1 TGFBR3 CCL2 NAAA TP53I11 APOL2 FYCO1 MEGF10 OSR1 SETBP1 ZNF608 IPMK RGS17 SGK3 P4HA1 LY6E TMTC1 KRT76 INSYN2B JCAD ANKRD36C F2RL1 EGR1 SH3GLB2 XAF1 EDIL3 MMP12 CD14 FMO1 SHC3 PFKP CDKL1 MMP1 IFNGR1 SEMA3A PODN IFIT2 BAALC IFT81 CDA ADA CHSY1 ARID3A TMTC2 DSE BCOR ADAMTSL1 ATF3 COL10A1 SHB STC1 ZCCHC24 FGL2 NAALAD2 KIT EMILIN2 APOL6 HMSD EFNA5 HS6ST1 EFCAB8 OLFML2B LPAR1 LSM6 RIN1 PEDS1 WNT5A RANBP3L CYP27A1 ROBO2 NALCN ACER3 ATG4D NDRG1 TOM1 BST1 BNIP3 NANOG SEMA7A TAPBPL DIRAS3 CFD COTL1 VAV3 TNIP3 SMOX MAPRE2 MYC PDGFD TMEM64 ALDH3A2 LDHA BCR SLC1A3 TUSC3 LIMCH1 ZNF285 LDLRAD3 MYADM CCN4 IFI44 ITGA11 PLSCR1 LIFR G0S2 TMEM255B CBX6 MACIR IKBKB TRIB1 BCL2L11 IFIT1 HMGA1 VIT CLDN12 RNF122 ZNF527 OLFML1 SERINC2 MMP3 CHI3L1 CDC25B MAN1C1 HTR2B TMEM9 LIPA SECTM1 CDON VNN1 SRPX ZFP36 PRDM1 KIAA0513 LDB2 ANTXR1 GBP3 JAM2 PHGR1 MARVELD2 STN1 BMERB1 TMEM158 ST6GALNAC5 FOXM1 SYNJ2 CCDC122 PDGFRL CDHR3 SPAG4 DPYD LAPTM5 SCD5 KCNE4 CASP1 EHD3 STEAP1 STEAP4 DEAF1 EDNRA PTK7 RFTN1 RASSF9 C3 SGK1 TNFRSF19 BDKRB2 GYS1 THBS2 ARAP2 ARMC9 ADAMTS3 SPTLC3 PMEPA1 ABCC9 MSC RBFOX1 DOCK10 PARP9 CA12 RCAN3 DDX60L C4orf46 CXCL5 IFI6 PFKFB3 SLC1A1 CD47 C8orf34 TREM2 SPRY1 ABHD17A LBP IGFBP6 TNFRSF10D FGD4 AHNAK2 CX3CL1 PLGRKT CHRDL1 CARNMT1 SLC18B1 CAMK2D PITPNC1 ABHD2 SNX30 MAP1B CYP24A1 GPR176 LPAR4 JADE2 MX2 NT5M DCBLD1 SLC9A9 OTOP1 AGTR1 ATP11A GYPC CYP7B1 AFG2A NKX2-1 NCAM2 MCUB SAMHD1 NFE2L1 TENM3 RSPO3 SLCO2A1 ARHGAP42 NUSAP1 KLF5 FAXDC2 FOXO1 CARD16 SERPING1 NPAS2 PPL TNFRSF11B TBX5 FNDC3A PXDN KRT72 SYNE2 TBC1D2B KIF13B FAM162A CXCL8 SRI SLC6A6 RGS3 PHACTR1 SLK TPI1 KRT39 KCNQ5 FMN1 FSIP1 GPM6B CCL7 SLC1A2 TNFSF18 PDE5A KCNS2 GALNT16 NID2 PDGFRB PNPT1 PTGES GPC4 PUS7 AQP9 TRIM8 EFEMP1 LAMP5 CLIC2 MCOLN3 SOD2 MEIOC PALLD SAMTOR MBOAT2 CEACAM1 SARDH SEC61G LPXN CAPRIN2 SCFD2 SERAC1 NMS RASL10B IGF2 LURAP1L ZNF492 TNFAIP6 AK5 LRIG3 STEAP2 CDKN2A TM4SF1 PLAT LGALS3BP TNNT3 CXCL1 HS3ST3B1 CHST3 ANGPTL2 REV3L CLEC2A S100A6 ARL6IP5 PARP4 OAS2 DCUN1D3 EEIG1 TRIM22 HSPB6 APELA ST8SIA1 AKR1C3 ZNF503 CPD CENPW RGCC KLF8 TEX46 SLC7A11 PTGIS DTX3L APOD TLR4 THY1 ACSL4 ITGA8 TEX9 TRAF3 NCKAP5 VCAM1 NLGN4X ARHGEF3 CPA3 KAT6B OR4K13 VN1R5 PLCB1 NACC2 LAMA4 SLC66A3 DCLK1 ADGRL4 ZNF385D SLC39A14 GADD45A PLTP SLC22A4 WDR4 SMIM14 AK4 SETD7 ITGBL1 ACVR1B S1PR2 NEIL1 PLXDC1 ELL3 ITPK1 RHOJ IL7R HSD11B1 KIAA1549L S1PR1 NRP2 KCTD4 PLD1 LRRC32 PTGS2 LMO3 MLPH ABCA9 COL14A1 SLC2A12 CCN1 PLEKHA2 ZMAT3 SNED1 BGN TMTC4 MALL PGAM1 NR4A3 KCNMA1 KLF4 STEAP1B IER3 ST6GALNAC6 SMAD6 KCNK15 FAM180A SELENOS NAMPT TTC38 TP63 FAT4 ATP2A2 ADH1B GCNT1 LRMDA WTAP MAMDC2 BEST1 IMPDH2 WDR35 HLA-E MEST LMO4 PRSS23 SERPINB7 CPEB2 CPED1 NHSL2 TLR3 ARRDC3 CHI3L2 NFKBIZ TNFAIP3 P4HA2 CSGALNACT1 IDO1 C1orf198 ANKRD29 BNC1 C12orf56 LRRC8B PTGER3 CXCL2 GNAI1 SLC10A6 PALMD AKR1C2 ST6GALNAC1 CCN5 PCED1A NIBAN1 COL11A1 DPYSL2 THRB GRIA4 CEACAM5 BCKDHA RASGRP3 BBS5 TSPAN15 SMAD7 RUNX1 GRIA1 CRISPLD2 NOVA1 SEMA5A FDCSP PGM1 GULP1 EDN1 LYL1 IFITM1 TMEM135 MAP2K6 SYNGR1 RAB31 DKK1 CTSS CNN2 ABCA6 ABI3BP SYNE3 QSOX1 MICAL2 SAA1 FER1L5 GOLM1 LSAMP OMD STMN2 IFI16 SLC43A3 SLC22A3 CDC25C PLPP3 VWA5A BTG3 RALGDS HTR2A DACT1 ANKRD7 LRRC2 CPXM1 FLRT3 COLEC12 MBNL3 CACNB2 TGM2 FNDC1 GRIA3 MKX FBXO32 MS4A18 SPRED3 GRPR SERTAD4 PARP14 RCAN2 SPRED1 NAALADL2 OAS1 PAPSS2 TRIM5 SYT1 CLTCL1 APOBEC3D ADAM28 ACKR3 NTN4 ZNF436 MMP13 DCPS VLDLR PDK3 IDH2 SP100 CMIP TDRD12 ENPP2 ANKH CFB CIITA XRCC4 CREB5 PCDH10 NRCAM PAMR1 BEND6 APOL1 IRX6 DMKN GFAP TRPA1 GMFG OR1Q1 CHST11 PSMB9 SYNE1 PXK RCAN1 COL24A1 HPGD COL15A1 FHIT PANX1 BAIAP2 CNKSR2 OSBPL8 NPTN JCHAIN PDE7B PRKD1 RASL11A ANGPT1 GBP5 PROS1 MRGPRF C6orf15 RGMB FERMT1 NOTCH2 CAV1 FAM216A AKAP6 EGFR RAB27B GXYLT2 TFPI CDH2 SLC8B1 KCNH1 RNF150 IGF1 CD274 CELF2 RGS2 MAP2 BTN3A3 EBF1 CALCRL PIP4K2A HLA-DRA IL7 ALKBH4 DNAJB9 CFLAR CA5B RGS6 IFI27 ARSD GBP4 AKR1C1 ROR1 PLSCR4 IBSP PLAAT4 DPP4 SMYD5 ZSCAN30 SLC22A15 AP1S2 LNX1 GLUL CDH18 LYN PCSK2 CABCOCO1 CCDC68 PALM2AKAP2 DDIT4 ST8SIA4 MYD88 MAFB ZNF410 ARHGAP29 RNF144A ENPP5 ENC1 SLC2A1 KIAA0825 IRF1 TESC SERPINB2 RIGI SLC7A13 IFI44L WWTR1 PIGV STPG4 POPDC3 FZD4 P3H2 IL18BP AMPD3 EMP2 MANSC1 JUN EFHD1 CDCP1 ADGRA2 PITX2 DUSP6 METAP2 OR11A1 SERPINE2 TMEM171 CD74 RXFP1 SEMA3E MEDAG GREM1 S100A10 PBX3 SLC35E3 LPCAT2 UBE2L6 CXCL6 GAB1 LINGO4 SPAG6 SIGMAR1 OR2B6 NFKBIA TOX HILPDA CLDN11 KCTD3 CARMIL1 BCL11A TMEM45A JPT1 RNF113A GUCY1A1 GPD2 PCNX2 LAMA3 CKS2 CADM1 MAD2L1 LAP3 CXCL3 OSR2 NHS RAB3B TMEM26 EPSTI1 INSIG2 BOC ELFN1 CLEC3B PLXNC1 SOCS2 TIPARP MAP3K5 SPTBN1

Column: 41598_2024_76987_MOESM8_ESM.xlsx-MT6194_vs_Serum_Cytokine_stim-Unnamed_1
Genes (1681): DUSP6 NMS CAVIN2 VAT1 FRAS1 QSOX2 ABL2 C18orf54 GSAP FGF5 ST8SIA4 BCAT1 PHACTR1 PDE1C TBC1D2 ST6GALNAC1 GAS2L3 SPANXA1 DHRS7 CHEK1 TSPY8 MATN2 ZFPM2 FLT3LG FAM117B SLC35G3 ANTXR1 ZNF827 CLDN12 PLA2G4A SETMAR SCD5 TNIK AADAT ASAP2 SLC11A2 EVC2 FAR2 ABTB2 CD83 NRN1 PDE5A DRAP1 DCBLD2 TMEM176B NFIB KLF7 MYO1D ELOVL2 GLRX SLC25A23 MACIR PCBD1 GALNT14 SSBP4 TNFRSF10D CTSK CAMLG CDK5R2 OR1A1 RASGRF2 F8 NRP2 DST LDB2 FRRS1 FAM216A IL6 AVPR1A KIF26B MID1IP1 STMN2 NR2F2 ZNF483 LAMA4 ABCC3 PTGIS RPL22L1 CST3 TRPM3 FAM171B RGS4 MARVELD2 ADAMTS5 HTRA4 PLD1 ENTPD7 TCF4 RHOBTB3 UTRN MAP2K1 IRX6 SYNE2 GPR153 ARL15 BOC THSD4 FOXN3 S100A4 GYS1 STK38 CDPF1 DYRK3 FLRT3 KAZN P3H4 CALCRL TRPA1 IDH1 LIMK1 GBE1 TPK1 TMEM45A ZMAT3 SYT1 MBNL1 MCUB MBP PARD6G PON2 TRHDE LOX OAS1 KIT FZD7 IMPA2 PDCD1LG2 NT5DC1 CCDC149 AK5 PRIM2 LURAP1L NIBAN1 PDK3 PODNL1 ACYP1 SPRY3 RECK EXOC2 PLOD1 FANCM TWIST1 SLC33A1 FUZ MEIS2 ABHD2 MFAP5 TMOD2 RASD1 DIRAS3 C1QTNF1 CCN1 SEMA3E NHSL1 CDC42EP2 VSTM4 LRRC23 ACSL4 BAIAP2 LPAR4 PSG7 APPL2 CELF1 PRL AGPAT5 EGLN1 SLX4IP SAP130 RASSF2 RGS10 SELENOS CDO1 CYFIP2 CLTCL1 SMYD3 MEST HES1 ST6GALNAC5 MAP3K4 RIPOR1 KIF26A OR1S2 TKT SHC1 TENT5A TRIL AGTRAP DOCK5 ADH5 CYP7B1 C1orf21 LACC1 LAMA3 ANGPTL2 CLOCK IL7 SPON1 MLH3 RIPOR2 PARD3B DOCK11 ZNF503 SPACA9 EMP3 ACOX2 MCM6 TCF25 ST6GALNAC6 PSG9 ATIC REV3L ANK2 ACAT2 ROS1 ST3GAL5 PLEKHA5 MBNL3 ENPP5 TGFBR3 RASSF9 MMP1 DDAH2 ITGB8 FYN MYBL1 KANK2 LILRA2 PERP IL17RD ADGRA2 PBX3 ENAH IBSP HK2 SHC3 NIPAL2 FDPS SPATC1L PAMR1 CCDC68 ASB15 ANKDD1A TTC7B IQCK TRERF1 RXFP1 ROR1 JUNB PYGB POLR1D MT2A IRS2 SYNC B3GALT2 RARB COL13A1 ABCA6 JADE2 IGF2 TMEM132B KLF8 CXCL8 MICU3 GPX4 IFIT3 NAV2 CXCL1 ACSF2 NT5DC3 DCLK1 TAPBP COXFA4L2 MTMR4 SP9 ALDH1A3 ATF3 ATG4D DLL1 SESN1 WWTR1 FH CDH2 ZNF692 ENO1 PKDREJ RAB23 ABCA9 CKS2 ARHGEF3 CFAP69 DYNC2H1 TPI1 ZNF589 PTGER4 ANKEF1 ITPK1 CEBPA FOSL1 ARMC9 PTGR3 EXOSC7 IL33R CD320 THSD1 NFE2L1 SPTBN1 ACCS DKK2 LRMDA SPOCK1 DUSP14 THBS2 SERPINE2 SLC35D1 LIN7A COL11A1 NLGN1 PPP1CC MDFIC ALDH7A1 C1QTNF6 KDM3A SPATA6 EYA1 CT47A2 TMT1A CYP39A1 BMP4 ANTXRL PTPN22 XRCC3 ITGA11 PTGS2 CISD1 GLIS3 EGFR MYOCD LYN PLAU PTK7 KYNU GFPT1 AP4M1 SOCS2 RSPO2 NRIP3 GPR157 QSOX1 BPI ITPR3 BEND6 TFPI HS6ST1 CROT TENM3 MMAB COL10A1 LMO7 C15orf61 ABHD17A SORBS3 MEDAG PSG4 HADH FSTL5 ARHGAP31 BCHE SLC39A14 AASS CDKN2C CD109 SLC7A11 TXNIP TLE4 SIPA1L2 TOX MIMS1 LPCAT2 SRD5A2 CCND2 OSMR CFLAR APOBEC3C ESRRG OSTM1 PDK1 ATP8B1 NT5M UST PSMA6 ATP8B4 TGFB3 TCEAL4 PDGFD TMOD1 TBL1X CXCL3 RNF122 NTN1 PGA4 SHTN1 SDHAF2 SAMHD1 MTIF3 GUCY1B1 CCL7 ZDHHC3 OXCT1 HMGN3 EBF1 PLA2R1 NAAA RFLNB NF2 ADA2 PKD1L2 FOXO3 NET1 PPARGC1A DENND11 F10 ADAM32 JAK2 OSBPL1A MYL6 SSX2IP TRIM5 NUS1 SAMTOR NMB CARNMT1 TPCN1 ZSCAN31 HSPA13 GAL3ST4 GALM BBOX1 HMSD C8orf34 LMNA PRUNE2 IGSF10 ROBO2 CMKLR1 CRISPLD1 BNIP3L KDM5C CCNG1 TRMT1L RCN1 SH3PXD2B CRYL1 LANCL3 MSANTD3 STON2 PTH DKK1 OLFML1 FXYD5 SGMS2 WWC1 PXK LOXL1 SIGMAR1 KIAA0825 ACKR3 AIP ABCC1 BAALC FAM111B TFRC RGS17 SLC49A4 CTSF CD47 NKIRAS1 PGRMC1 HSD17B11 ALKBH8 SLC3A2 COL5A1 SIRAL2 SFXN1 MMP10 RAP1B KAT6B RAB27A CHRDL1 MMP3 CDIN1 ERO1A BEST1 RBMS3 TSHZ1 TRPM6 OXSM NACC2 LAPTM5 TSPAN15 VLDLR RBM43 STK3 SEMA3A MTHFD2L TRPC4 ITPR2 TPD52L1 CEP126 GARNL3 SMAD3 THRB RAB11FIP2 CDON APOE IL18R1 MAP3K5 PALLD FBXO31 FLI1 ARHGAP22 TCTN2 SOD2 CYSTM1 DDIT4 TOP1MT RAPGEF6 KALRN SLC35E2B GLUL CWF19L2 CHI3L2 FER1L5 LRRC2 B4GALT1 RHOJ HPGD RNF150 KCNE4 MGLL CHAC1 LAMA2 STEAP3 ANKRD29 CLEC3B MMP12 EEIG2 SH3BP2 POPDC1 PDE4B MYT1L PCDH18 SERINC2 FADS3 CASP3 APOD GPCPD1 PANX1 ANKRD36 DCUN1D5 TDO2 PDE3A FTSJ1 FAM3C KCNS2 LMAN1 ERMP1 EPB41L2 ITGA6 S100A10 ADAM33 METTL8 RAB3B TACR3 LYNX1 ADAMTS12 KLF6 MT1E MED21 KIAA1549L SYPL2 VPS13D WARS2 NEDD4L DLG5 PRKG2 IPMK SECTM1 SLC1A3 BCKDHB SVBP RNF175 IFIT1 PXN S100A6 HSD11B1 ACVR2A SH3RF1 WNT2B TDG CNKSR3 RNF152 WDR19 TEX9 IL1R1 MARVELD1 SEMA3D MAST4 SLC1A2 ADPGK INA CAPN9 SULF2 ZCCHC2 TMTC1 WASF1 TGFBR2 CASK GLIPR2 CAV1 CAPN2 CTXN3 ZNF18 EFCAB11 FDFT1 NT5E KCNIP3 LUZP2 CHN2 TES RNF220 IFNA17 NNMT MREG PODN ZNF683 CC2D2A HERC3 TIGD2 C3 PREX2 STEAP4 EPSTI1 FASN IMPDH2 CEMIP2 NALCN NAV3 KCTD4 HERPUD1 ARL4D KRTAP13-1 EML6 BATF3 NAA10 PEBP1 ATP2B1 MMP13 CEP89 RAP2B MAML2 VPS37A PROCR PLBD1 USP53 SLC10A6 ADD3 KCNMB4 CRYZ AIFM2 TTC39C NOCT ANO10 CSF3 MAPRE2 C9orf72 HIVEP1 APBA1 WTAP FAM180A TESC ATXN7L1 CTSS SFXN3 CYP26B1 DSE SEMA4B AHNAK2 EPHX1 CHST15 SH3D19 LIPC RNF6 CSMD2 BRMS1L DHCR24 NAP1L3 TSPAN9 HIVEP2 OSBPL8 UBE2E3 PITPNC1 SFRP1 GALNT5 RUNX3 NAALADL2 COL21A1 DCBLD1 FMOD PLEKHH2 SYNE3 MT1G PPFIBP1 SMTNL2 GBP2 DNAJB5 CCDC34 S1PR2 VAMP8 SP110 TMPO PPIF ST8SIA1 SLC66A3 PDZK1IP1 GSDME SLIT3 SERPINB2 PALMD EPB41 BZW2 HR PHYHIPL TRANK1 CDK5 NCAM1 IFT81 SPRY1 NAMPT NID2 PARD3 TMEM176A RUNX2 CAMK2D STARD5 IFI16 BNIP3 SCCPDH CLIC6 ETS1 KLF9 RAVER2 PLEKHF1 NR1D1 SMIM14 RABGEF1 VDR PABPC4 FOXN4 KCTD3 ANKRD36C MEIS1 GPX3 TMEM204 CYP17A1 RNPEP PDGFRB PPP2R1A SBSN TSEN2 GREM2 PTGER3 PDIA4 DCPS PLK2 NRCAM PLEKHA2 STC1 CAVIN3 LRRC8B LRP11 MEGF10 TCN2 DAPK2 GSTM5 LY6E HSD17B7 GRPEL1 TNFSF18 HS3ST3B1 CA13 CTSO ARRDC4 TRPC6 VIT ENC1 INHBE MX2 KDM4B CPNE4 IDS CXCL5 SGK3 RUNX1 MIF CRIP1 TNFRSF11B ARID3A PFKFB3 CDH6 PDGFRL BTBD2 ACAT1 MANSC1 PGAM1 INHBA DRC3 TRIB1 RARRES2 TBX5 ALDOC MID1 OSTC BCOR NBEA ADGRG6 PITX2 GSTM2 SNX10 TXNRD1 SLC6A15 SFRP2 TMEM97 SYT14 MET KLF12 LRCH2 ADAMTS4 MECOM C12orf75 ACVR1C BMP2K CDCP1 ADM STXBP6 L3HYPDH HYKK DPYSL2 LIFR TIPARP CREB5 DCUN1D4 SCFD2 RDH5 P4HA2 LPXN DEPP1 OSR2 ANXA3 CLGN MSX2 ATP7B KDM1B EDNRA PLGRKT MX1 DGKD CYB5A PCDH10 FAT1 CH25H LIPA AMMECR1 CCND1 ACKR4 SCUBE3 MTBP TMEM35A PDPN BCL7A CDC25B TAF13 FAXDC2 POFUT3 CLDN11 JUP CCN5 PRRT1 AMPD3 LRRC34 SH2D4A PAPLN ACSL1 DNM3 HIBADH VAV3 MXRA5 P2RY14 MAP3K8 VCAM1 CTPS2 KAT2B RORB CABLES1 OGFRL1 GABRA3 NSMAF CDK6 TMTC4 PIP4K2A GPC4 RAB38 FGF11 CYYR1 SYNGR1 ASNS ZNF287 TLE1 KRT20 SULF1 ITPKB GOPC TTYH3 TFDP2 FAM131C LIPT1 NPTN MT3 CD81 SERPINB4 SAT1 IER3IP1 CSF2 PEX13 SLC1A1 TBC1D2B KCNK2 OR1J4 ST8SIA2 DPP4 CD274 RPS6KA3 SLCO2A1 NHEJ1 RHPN2 TMEM165 CERS6 SNX24 GSTM1 NUP62CL PRXL2B AKR1C1 ADAMTS13 ARL2 SLC16A1 TMEM53 MDH1B CORO2B ZNF200 PRDM1 TMEM174 PLPPR4 NUDT7 KLF4 NDRG1 KLF10 APOBEC3F COL24A1 FBXO32 MT1A FUCA1 TENT4B JAG1 NR4A3 GADD45B EDA2R MPI SPTLC3 UBE2K SLC18B1 AMOTL1 SMIM9 TTC39B SLC20A1 TMEM131L STEAP1 CCL8 ANGPT1 TTLL3 GLT8D2 MYH10 INSYN2B GARIN1B ADIPOR1 SLC1A5 FZD3 NR3C1 SMAD6 FHL1 DAPK1 RCAN2 BLOC1S1 SAMD12 GKN1 SERPINB6 ANXA4 FAM20C OLFML2B PCSK2 ZSWIM4 ATP1B1 SH3PXD2A SLC24A3 TRNP1 MCTP2 GJA1 HYOU1 PGM1 PDE1A FBXL7 IER3 GLMN RGCC OPHN1 VAMP1 SPATA31F3 MAMLD1 FNDC1 RCAN3 VEPH1 CACNA1A FBXO30 MTHFD1 PDLIM4 PRSS12 TSPAN13 HSPB1 SORBS2 GAS6 ZNF106 PRELP CTAGE6 CCDC71L MT1X ZNF678 GARIN1A GDF15 FMNL2 SLC2A1 NDP SLC7A14 PFKP KRTAP1-5 ACTC1 DNAJC28 CENPL RORA SNUPN CEP350 HILPDA GNA14 TNFAIP6 IL13RA1 TANC2 STXBP5L STXBP2 SNX9 JCHAIN SCML1 CAVIN1 LIMA1 PMEPA1 TBX3 SSH1 CYBRD1 DTNA SPTLC2 SLC35G4 ABHD17C BDKRB2 HTR2A HCFC1R1 DALRD3 FSIP1 CXCL6 NHSL2 COL27A1 CCN4 SEMA7A VANGL1 XKRX EGR2 SGK1 ABCA1 CA5B TSPAN8 DHRS1 GPR88 IGFBP5 CT47A3 AK4 CAST ZNF573 EHD3 MSH2 ELL3 FGF10 CAVIN4 METRNL HAO1 TLR6 ABHD5 PPARG TMEM38B FKBP2 FNIP2 RCN3 RNF113A RIPOR3 P4HA1 SLC39A10 SUN1 RAB31 ITGA9 GALNT16 KCNK15 ARHGAP26 ARHGAP42 ARHGAP12 GAMT SEC16B ZFP36 VEGFA IL20RB LDLRAD3 CEMIP PHEX LRIG3 RNF212 PAQR5 MICAL2 CT47A1 UNC5B LCORL CTBP2 ADAMTS1 RGS7 CCL2 TRIM22 MT1M DAG1 FMO1 MANF C1R PLEC MTMR11 STPG1 SKIDA1 MMP16 ADGRL4 ALG2 HOXC10 CABP4 OR2T2 SLC39A8 AIG1 GTF2F2 EDN1 TIMM17A LMO3 PFKL ZNF704 STAT4 LTBP4 STEAP1B NCSTN PLSCR4 GULP1 GYPC SLC31A1 TMEM26 C1orf198 CRYAB SARDH COL14A1 JUN CHST11 NOA1 GMFG UGT2B17 SDK2 PIGV CLCA2 PLOD2 P3H2 BMERB1 UNG WNT5A PCNX2 MTHFD2 FRMD4A LPAR1 CLEC2A TSKU B3GNT5 NTN4 ABHD14A HSPA12A SNX7 CPD BAG2 RASA4 FBXL2 BOLA3 ISM1 TTLL4 RUBCNL DOCK10 ZDHHC7 DPYSL3 C4orf36 KCNMA1 C2CD5 LBP COL12A1 SNX30 SELENBP1 CIART SLC16A4 IDH2 KIAA1217 USP25 DNAJC3 ACTL6B AFG2A HMGCR DNAI3 ETHE1 HACD4 BACE2 MMP14 FHIT RSPO3 NTRK2 PTX3 PSG8 STEAP2 PLXDC2 STYK1 TMTC2 SASH1 ABCD3 COLEC12 COL8A1 PREP DUSP5 SUOX SNAPC1 ELFN1 MAFF FOXP2 HMGA1 WLS SH3BGRL3 APOBEC1 GPN1 TLE3 ADAMTSL1 PIM1 BMPER AGT SERPINB7 PEG10 KSR1 TPRG1L CABCOCO1 ACER3 AGA SLC2A10 TGM2 SNX2 SAMD5 FNDC3B PTPN2 CBX6 SAA1 PTRHD1 EPB41L4A ZNRF3 COL5A2 MRPL34 RAB7B CKAP2 NBPF1 TNFRSF19 ATP2A2 PI15 TNPO1 LYL1 NPAS3 CARMIL1 EMX2 SUFU EEIG1 AFF2 RIN3 CCDC92 TLCD1 BRINP3 FHL3 SGPL1 GPAM PIEZO2 AKAP6 VWA5A GOLGA8B SPAG4 TRIM34 HSPB6 RAB3C OR2AG1 RAB27B NPR3 CAPG GLCCI1 CD36 MAGI1 ELL LGALS9 TAF9B HOGA1 CTNNAL1 KCNQ5 CAMK2N1 LEF1 FHIP1A WWC2 SMG8 P2RX7 PGK1 HAS2 FTO IDO1 GPI LRIG1 MRGPRF SLX4 GRIA4 ASAH2B SLF1 EHBP1 IGF2BP3 SLC23A2 MITF SBNO2 ABCG2 RSRC1 CELF2 NPAS2 FABP3 GRIA3 CARD16 KCNQ3 ANXA2R FERMT1 G0S2 LETMD1 OMD FOXP1 KCNH1 SLC43A3 IQUB PKP4 RASGRP3 TXNRD3 CCDC102B USE1 PINLYP FRMD6 QPRT ERG28 MAP4K4 MT1F EMP1 FRK DNAJB9 SLC38A5 NARF ENDOG ITGA2 FYCO1 HLTF BCL11A ASIC5 IL19 GYG1 SERPINH1 CD80 AP1S2 SCIN NFKBIA VIM RBFOX1 C12orf56 ITPRIP CREB3L2 GSTM4 AQP11 RGS3 SLC25A19 INSIG1 GUCY1A1 MTURN PPL ZFP36L2 ADAM28 POPDC3 ASPA EBLN2 LRRC15 CREG1 HDLBP MME DACT1 ST3GAL1 GLIPR1 ATP2B4 FKBP9 DIAPH1 AHNAK BHLHE40 GALC METAP2 CXXC5 SLC22A4 PLCB1 ITGBL1 DSP FOSL2 TLK1 BTD NFIA AQP1 CRISPLD2 PGR IFIT2 SLC22A15 MCOLN3 IFT80 TSPAN11 SEC61G CDH18 CPEB2 TMEM171 CHSY1 APEX1 HIF1A CCDC122 ANKMY2 CNIH3 SETBP1 DRC4 USP31 ZDHHC2 HYCC1 CXCL2 CDKN2A PLTP CPXM2 ANPEP APOBEC3D CDKL2 ITGA4 EDEM1 ABI3BP FAM89B CA12 ATF6 YEATS2 CAV2 NMRK1 PALM2AKAP2 GAS1 SHROOM1 AKAP12 SERPINE1 APELA LDAF1 B3GALNT1 CDA AVEN SMARCD2 FLNB SSPN MMP8 SURF4 BST1 NTAN1 LTBP2 RGS2 DDB2 OSBPL3 FOXO1 OSBPL10 NYNRIN SERPINB3 TMEM158 KRT39 HSPA4L CMBL AGBL2 F2RL2 FGF7 NR1D2 ECE1 ARL6IP5 CMIP CPA3 ZNF436 DENND2B EMP2 AKR1C3 LMO4 IL7R PSG6 AQP9 MSANTD3-TMEFF1 PREX1 ASPN CCBE1 RANBP3L NLRP1 ZNF215 EXOC6 EIF4E3 SC5D EGR1 MT1H DEPDC7 SLC9A9 NOVA1 PCDH15 EFR3A LRRFIP2 ALDH3A2 MSC PDLIM2 B4GALT3 PSG11 RNH1 MBOAT2 VPS26C FURIN GCA IFNGR1 TDRD12 COBLL1 EEF2K EEA1 TTF2 BLVRB P4HB PPDPFL OGN CNTN4 IGFBP6 TGFBR1 FEZ1 SPATA22 PANK2 N4BP2 JKAMP STS SLC26A2 PSIP1 ADH1B SUSD6 FAM20A RCAN1 PSG1 INSIG2 HAPLN1 ZBTB3 CMTM4 BGN ARHGEF6 OSR1 NOTCH2 GTPBP2 CNTN6 CNKSR2 CD14 RRAD IL24 PPP4R4 POP5 TSHZ2 ARHGAP29 TUSC3 CDHR3 CHSY3 WBP1L PXDN SNTB1 XAB2 DIO2 PTPN14 ZNF506 TRIM2 TCEA3 ELK3 EXOC6B AKR1B1 TLR3 EFNB2 CYP27A1 OSGIN2 FNDC3A CCDC6 TNXB YKT6 KCNJ2 MAP3K14 TRIM16 HSPA2 BICC1 KPNA5 AKR1C2 ERN1 KRT76 SMC4 RIGI ZFHX4 H2BC26 KREMEN1 SMYD5 ALDOA SOX30 TMEFF1 DZIP3 SRPX PAPSS2 TAFA2 FOXF2 LSAMP CFB CD300LD CHI3L1 MARCKS PLAUR NEGR1 OSGEPL1 CITED2 EFNA5 MLPH ABRAXAS1 TUBB2A CDKL1 PTN APBB2 CFAP251 NFKBIZ GPR176 CLIC2 CASP1 GCG MBOAT1 GPSM2 GPER1 TCF7L1 ATP9A FUT8 FYB1 DNMBP LITAF UBE2D4 KIAA1191 PDK2 TMEM64 LDHA MAPKAPK3 TDRD7
